Source: Rummagene, which extracts columns of genes from supplementary tables. Genes are given as human symbols even where the study used another organism, and not in the table's order.

Genes (24): ALOXE3, BRINP3, CDC5L, CDKN2C, CWF19L2, DCLK2, DOK7, FBXO6, GALNT5, HBQ1, KCNV2, KISS1R, KREMEN2, LIN28B, MGAT4A, MYORG, NAV3, PDZRN4, RGS4, RILPL2, RIMS4, SCARA3, SLC7A10, SYT13
Column: oncotarget-08-27428-s002.docx-0-Gene_names
Caption: when different tuning parameters combinations were used in the first loop of cross-validation procedure. **Supplementry Table 1**

Paper: PMC5432346
